Paper: PMC11067455
Gene lists read by software from the paper's tables and supplementary files (Rummagene). Names were converted to human gene symbols, whatever the organism studied; row order is not kept.

Column: mmc1.xlsx-Fig3A-G_pg_matrix-Genes
Genes (2171): PPM1A PFDN4 PPA1 ETFA DCTN2 NUCB1 RAC2 RPL29 RAB18 EMC4 LMNB2 BNIPL CFL2 SMC3 DNM1L ANXA7 SRRM2 NUCLEOLIN LUM RBP5 UQCRC1 DERPC RBM15 ZAP70 CNN3 LDHA PDIA3 RPL10A RRP9 TYMP MTA2 NIBAN2 SLK UGDH TERF2IP HLA-A BAG6 BPNT1 PPIL4 LRBA TOR1AIP1 STARD10 LCP2 LRRFIP2 MCM4 PCYT2 TRAPPC9 DERA EIF2S3 TAGLN ABRAXAS2 PSMD1 RPL11 MTCH2 KIF2A PDE12 CAT EPHX1 RPL12 SPTLC1 U2SURP PPP1CA NCOR1 PNPT1 NFKB1 IPO4 HSPD1 MDH1 AKR1B1 KRR1 ANXA4 SCRIB LRSAM1 RPS12 KNG1 COPS7A AHNAK APBB1IP TEX44 LAMTOR1 DLAT GSTM1 EPB41 ENDOD1 ALOX12B RPLP2 ISG20 SBSN SNU13 MGST2 RPL7 JAK1 ZCCHC8 CEP170 HSPE1 C3 DCPS PCNA ACP1 DCXR CNP FERMT3 GMFG CTNNB1 TMEM43 RPIA ALDOC RPL30 DCK HLA-C ATP5F1D GRHPR LYN TFIP11 UFC1 ITSN2 HNRNPA0 SMC2 DOCK2 CAPZB PSMB3 QDPR ADPRS CCDC88B ATG4B PYM1 AK3 FNBP1 NDUFS3 CDC37 GNG2 HLA-B LSP1 DDX56 EBNA1BP2 RAN CTDSPL2 AGO2 PHF5A TALDO1 CPNE3 PPP6R1 PRRC2B EXOC6B LYSMD2 PNP AARS2 PDCD11 PSMD12 NONO TTC9 APOA1 BCLAF1 MYO1G ZNF185 PDXDC1 GNA13 SIPA1 HSPG2 NUP50 ACADVL ALDH6A1 DNAJC8 CHI3L1 SMARCA5 EZR PPP3CA CAST WIPF1 CCT2 SYTL1 FLNC VPS13C RANGAP1 PRDX1 PSMC4 LAMP2 TNXB ARF4 VDAC1 NOP2 CTSZ CD2BP2 SART1 PARD3 METAP2 AAK1 SFXN3 CRYBG1 PDLIM5 SNX3 TSC22D4 ILK RBM10 NCCRP1 NDE1 XRCC5 EIF4G2 ATM MYG1 MRE11 TRIM22 RPS5 GNAI3 COX4I1 PTPN6 SRSF7 PKM TEX264 APOE DDX3X VCP MYO1C RPS6KA3 TLN1 EPS8L1 CTNNA1 SRSF1 USP14 NDUFV1 SAFB2 CELF2 EWSR1 ARF5 MSN RBM26 SURF4 AP3S1 ISY1 CARS1 NPTN SEC61B PSMB1 ARPC1B VTN SELENBP1 BAG3 GPNMB PPP1R12C GIT2 ABCE1 DKC1 UGP2 VSIG10L HIP1R EML4 SRSF11 FUS ACADS PFKP SERPINB3 PSMB6 LONP1 CPSF6 SF3B3 RFC2 ALDH16A1 GRK2 MAGOH ANXA1 ISOC1 SHROOM3 MYO1E MEF2C ASCC2 SUB1 PRDX6 NUDC PA2G4 ARHGAP1 RAB3GAP2 HK1 PRPF38B TAP1 CARMIL2 NUP107 UBR4 SYPL1 TPD52 PRPF38A UBA5 UBE2L6 PDCD4 RRM2 SNW1 PDLIM1 UCHL1 CAPRIN1 LGALS1 PSMB4 TCL1A PURA TRIM29 DCTN3 VASP UBA6 RTCB NAP1L4 ACADM LSM14A PRKCD PFDN1 WDR81 PRP4K G6PD RANBP2 UPF1 AOC3 KPRP ADAR GSDMD PIP4K2A DHRS7 WAS TMF1 COXFA4 CALR CSTA SEC23A ZNF598 ARHGDIB SULT2B1 FOXK1 IGFBP7 SERPINB1 ABI1 GLIPR2 EPB41L1 ZNF318 TIA1 IARS2 NDRG2 NDUFS1 RPS15A NEK9 UBE2V1 CMPK1 WDR18 PCMT1 NAP1L1 HECTD1 SLC2A1 MICAL1 CAD RBM39 ILKAP PSMA5 DSC2 ALDH1A1 GLRX HSD17B4 HNRNPA2B1 HIBCH DDX6 PEPD ARHGAP25 SFPQ LGALS3 MYO1B DIDO1 SCAF8 CKMT1B OSGEP TRIM25 NCOA5 MARS1 MTOR RPL22 OXSR1 TOM1 RAD21 GATAD2A CYB5R3 SUN2 TGM3 BOP1 CMTM6 TOP2B IGBP1 EIF4A2 DDX42 HNRNPC MYH10 MECP2 HSP90B1 EXOSC6 CC2D1A EDC4 MRPL38 ACOT7 SH3BGRL RBMX DDX47 VPS52 FYTTD1 LIG3 NOP14 GLS LANCL1 C1orf35 GSS PCF11 COL18A1 HTRA2 MPO EVPL GLTP NDUFV2 CBFB EXOSC3 IQGAP1 BAX CTSC EIF3A RDX TFAM CARD11 FYB1 RCN1 DARS1 ADK TTC1 CREB1 POLDIP3 MRPL17 CKAP4 ALYREF MOGS REL NDUFB4 NSFL1C MAD1L1 DOK2 SMAP2 RPS8 COPA SUPT6H DGKA SF3A1 TWF1 TMEM109 KPNA4 ACAT1 UNC45A YARS1 TOP1 TJP2 SMAP1 EIF6 TPI1 POGLUT1 SYNPO2 EPRS1 HUWE1 EIF3K PNKP UFD1 SGSH SCRN1 BCAP31 SNX1 RAB3D CAND1 EIF3B CPSF2 ADSS2 HDLBP ZC3HAV1 DYNC1LI1 SNX18 TAP2 NIPSNAP2 CCDC50 DSC1 SIT1 SPCS2 TBCA SUGP1 HCK TPM1 PFAS DNM2 RAB10 SNRPB PPCS GPSM3 MYH11 CASP3 COL1A1 ATP5MF VWA1 SYNM DDB1 NECAP2 GNL1 AP1G2 NPEPPS TUBB2B NCEH1 TGFB1I1 HARS1 SORD TNPO1 PDHA1 HSPA5 SMCHD1 NID1 ABI3 EXOC4 SNX6 SHMT1 TXNRD1 MYH9 CCAR1 ELF1 MAPK1IP1L CLIP1 GIMAP4 PSMB10 RPL8 CD37 XRCC6 ITGB1 MKI67 CD19 PACSIN2 MYO1D LLGL2 GTF2F2 DDX23 ITIH2 VDAC2 ABCF2 BCAS2 RNPEP SRP54 ATP2B4 RPS24 PTBP2 EMG1 NFATC2 PRDX3 ACAD8 HMGB3 IVL RPL18 JCHAIN CYCS CAMK2D RETREG3 NUP160 RGS19 CLUH NSF DNAJB11 APOB RPL5 SH3GLB1 CS RBM25 GANAB STMN2 RAD23B GAA QRICH2 XPO1 TGM2 DDX21 HSPA4L PGD ARPC2 BLVRA SBF1 CSNK2A2 DNAJA1 PPFIA1 PSMA7 RPS6 PSMC1 RAB6A CSDE1 MX2 H3-7 SNRPA1 DDRGK1 C6orf132 HMGA1 ARHGEF2 BLOC1S2 TPM4 IL16 LRRC59 SCAMP3 STIP1 RPS21 RPS16 EHD4 BSG PGM2L1 MCM7 CORO1A DDX18 SRSF5 COPB1 KLK10 HSPA9 NNT ATP5PB CHMP4A PREP FAHD2A IPO7 PHF2 KARS1 MGAT1 AGL NECTIN4 RSL1D1 CTNND1 PGM1 PKP3 HNRNPDL LRRFIP1 VPS35 AARS1 PLS3 SACK1H PDLIM2 FAF2 DNAJC9 KPLCE MSH2 PRKAR1A LGALS3BP EIF2B5 TSLIG3A SRSF9 CD74 MDH2 CLIC1 PSME1 MYBBP1A EPB41L2 ANXA2 SNRNP200 STOM PGM3 TAF8 VIM PACS1 TAPBP MAP2K3 DPYSL2 S100A9 RPS3 TARS1 RAB5A PTBP1 CIRBP UGGT1 HBD MALT1 NEMF SAE1 FLNB GIMAP7 RPRD1A SERPINB12 HNRNPH1 TLE3 CPSF7 LAMC1 CILP2 GLO1 TPP1 SSR4 PABPC1 SF3B4 HNRNPA1 LARP4B SERPINB9 PRPSAP2 DNMT1 SUMO1 SMC4 FKBP5 NSUN2 DSG2 GSR DHX9 MFAP1 TMPRSS11D LAMP1 CC2D1B NIPSNAP1 AHCYL2 SNX12 RASAL1 ATP6V0A1 SIN3A PAFAH1B3 XRCC1 FEN1 CDH5 RPRD1B ACIN1 RPL15 GALK1 KIF5B FGG UTRN DCLK1 TRAFD1 AHNAK2 LYPLA1 GTF2I DPYSL3 NIT1 SPRR3 IL18 STAT6 CLTA WDR82 GCA SAMHD1 TXNDC17 NDUFS2 CKAP5 PRMT5 ABCF3 PSMA3 SEC22B MCTS1 ARCN1 LCP1 MAP1B HSDL2 EDF1 SWAP70 PFDN2 SRPRB RFC4 VPS26B HLA-DRB3 RPL7A DLST FABP5 PTGES FTSJ3 RPL4 INPP5D BGN VPS18 LARS1 NUTF2 RNF20 GPX1 PLA2G4B AK1 CNOT1 CTBP2 ACAA2 DAD1 IDH3A UFL1 COL7A1 RPN1 UCHL5 EIF4G1 ATXN2L KLC1 SLFN5 NFKB2 PITPNB TOLLIP AGR2 ADD3 UQCRC2 JPT1 PFN1 ALKBH5 HSPBP1 SF3B2 PRKCSH RPS17 ECI1 LUC7L2 AFDN MRPL58 TNNI3 ALOX15B TBCC H6PD SERBP1 SF1 COL6A2 CLTB SELENOH SLAIN2 GCN1 PSMC2 MAPK13 GSK3B PLIN3 CPSF3 ILF2 MYO9B GIGYF2 SFXN1 ATP1B1 COL6A3 BZW1 COTL1 SEC24C CCT8 TKFC RPL35A MIA2 CTBP1 STXBP3 ASNS GFPT1 LAMC2 ACBD3 PDLIM4 FXR2 MYL6 CTTN WBP2 COL15A1 NDUFS7 CFAP20 YWHAE SMU1 RANBP3 SAR1A SEPTIN7 MAPRE1 PDXP DR1 FSCN1 RFC5 OSTF1 TMPO FTH1 TRIM16 HPRT1 SERPINA1 ITGB4 AGAP2 RABIF LGALS9 GDA DDOST DNAJB2 YWHAB PSME3IP1 CASP14 IMMT IPO5 APMAP RPL36 MCM2 LIG1 PSMB9 EIF3G DHCR7 HNRNPM PSMD2 ZC3H14 PTPN23 PSMD6 NTPCR FRG1 ALDH9A1 LETM1 NELFE COL14A1 DNLZ SSRP1 ARHGAP17 YTHDF2 HNRNPH3 PRDX5 AMFR TOMM70 PGK1 A2M DOK3 HMGCS1 ATP5PO PDIA6 OLFML1 STAT5A HLA-DPB1 MAT2A FKBP15 GNAQ HNRNPUL2 TAGLN2 PSMD14 LRCH4 TRIOBP EIF4B COA3 C11orf68 TRRAP TPP2 GTPBP1 SRPK1 C19orf53 PNPLA6 SNAP23 RPL13 LCK ASS1 TBC1D5 SRSF2 KPNB1 ERH PPP1R13L CTSS HNRNPL AIFM1 SQOR HINT2 MYO5A ATP5PD BLMH VPS26A PLEKHO2 EML3 LHPP PLEKHA7 SOD2 CA1 RPS25 BACC1 TARS2 MATR3 IQGAP2 ERLIN2 SFN OGN CSTF2 CD5 SARS1 CYB5R1 MCL1 SLC25A12 STX7 FUBP1 DPF2 CD47 CFB BUD23 TRIP10 ITGAL KIAA1217 TOM1L2 ABHD14B RRP1 ATP6V0D1 LAP3 TSTD1 FTL DES SHMT2 ACTR3 BZW2 ITGAM MSH6 RIOX1 EEF1B2 GOLGA2 NOLC1 SRM RPL18A CUL4B MS4A1 TRAPPC3 UBLCP1 FDXR CCT4 UBE2K SDHA MYEF2 LYZ IBA57 CR2 ARHGAP4 RAB8B RUVBL1 RIPOR2 BMP2K NHERF1 THRAP3 RPS2 ERAP1 APRT GBP1 WNK1 GFM1 PDS5A ANXA5 STUB1 IDH2 TCOF1 TCF7 EIF4H BCKDHA HNRNPR FAM114A2 AP2B1 S100A14 SLC3A2 MCM5 PPP2R1A API5 CLTC PDAP1 PSMC3 THOP1 NCK1 RPLP0 ALDH7A1 ALDH1L1 CGGBP1 TRA2B ESD AKAP17A PLCB3 DPP7 DLG1 GMDS PBXIP1 SDC1 NUP214 SERPINB8 MTCH1 ATP5F1B RABEP1 GOT2 PSMC6 SEC13 STK26 SPINK5 ARHGEF18 DECR1 HBB SPR PDCD6 AIP OGFR ASAH1 SRI CLPTM1 G3BP2 SON OCIAD1 ABCD3 GINS3 LAMB1 VPS4A WBP11 SPTAN1 GPI CALU ATP2B1 CTSD PPM1B ARL6IP5 RNF40 CRYBG2 TNFAIP2 AP3B1 RPS10 CAPN1 MACROH2A1 FAM151A ROCK2 FGA PRKDC NME1 HCLS1 DIS3 LTF MRPS23 AAAS EPS15L1 AGO1 HDAC1 PSMD8 LMAN2 GAPVD1 TACSTD2 IARS1 HSD17B10 NHSL3 OXCT1 JPT2 HNRNPU DDX17 FYN HADHB FAM107B ESYT2 RCC1 LAD1 CAP1 DSG1 PIK3R1 PPP1R7 PROM2 DDX27 PYGL SF3A3 RAE1 ANP32A EVL IVD TIMM8B A2ML1 CAVIN1 DRG1 RPS18 ORC1 GBP6 CHTOP RBM27 DOCK8 ELAVL1 CHCHD3 EML2 ECPAS HSP90AB1 DFFA KIF11 ZYX DSC3 SMARCC2 ANKHD1 RPL13A PRPS2 WDR11 CNN2 PSMD13 LYPLAL1 IDH3B TJP3 RBM22 PDCD6IP PRELP NACA PKP2 ANXA6 PMPCA MPST ADD1 EPHX2 PGLS PTPN11 GLUD1 DSP IDE NCAPH F2 FMNL1 S100A4 CD3D RDH13 CNOT9 GIT1 TCP1 NCSTN RALYL CRLF3 PRPF19 GGA2 LMAN1 SEC11A NAPA ROBO1 UBE2N EMC2 ZC3H11A CYBRD1 USO1 ACTN1 FARSA AGFG1 GDI1 ITGB5 TBCB ARPC1A IRGQ SNRPD2 ATP2A2 CLIC3 CCDC124 VPS8 NIT2 G3BP1 SLTM ISCA2 COMMD3 ARPC5L MNDA PPP6R2 NOSIP AHCY HNRNPF HAT1 FLNA POLD3 VTA1 AQR HINT1 ALDH1B1 ANP32E CTSB CD22 EIF3I PTPRC SERPINB6 DNASE2 MPDU1 SNX5 ECM1 COL4A2 UBAP2L ATIC TMOD3 GLCCI1 CAPZA1 COPS6 ATP5ME ENGASE SEPTIN6 EIF3L GPD2 USP7 ARL8B WDFY4 USP10 POLR2B COX5A MX1 SS18 ADSL PPM1G MIF SMARCB1 UHRF1 NUDT5 PSMD11 PYCARD PLCG2 RPL6 PRCP MATN2 ETF1 PRPF6 DIP2B RUVBL2 IGF2BP3 EFHD2 CYRIB BRD4 LBR LAMB2 MVP STAT2 ERBB2 EIF3E PTPN7 RPLP1 CMTR1 CP ACTR1A RPS4X SYNGR2 RPL27 RPAP3 POR CCT5 ESRP2 FARSB TCERG1 CD2AP SCIN H1-5 ZNF207 IK NUMA1 EIF2S1 RPS6KA4 APEH GFUS PPIA EIF3H PFDN6 MARCKSL1 EIF3D NOP58 PSMD4 SNRPB2 AP2M1 HCFC1 KYNU NUP35 NDUFB11 NDUFA13 CCT6A DDX54 CHMP4B POF1B SNX2 PIH1D1 CD44 PECAM1 VBP1 GIPC1 SKAP1 EPB41L3 TCEA1 CYFIP1 LAMA4 RAB8A ATP1A1 DLD CEACAM5 PCBP2 TRABD PGM2 MPG GMPPA CORO1C GLRX3 IST1 ATP2A3 BST2 MAOB HSP90AA1 YWHAG MYO6 CDSN CCAR2 CDK1 CDV3 EIF3F SEPTIN2 AGRN YTHDC1 TES MRI1 GNG10 H1-0 DDX46 PPIL1 EXOSC9 SEPTIN1 U2AF2 STMN1 ENO1 FN1 PRPF4 LSM8 RABL6 DOCK10 GART RAC1 SAR1B RRBP1 SMARCD2 SRC BAZ1B VPS16 PRMT1 ALOX5AP UMPS PRPF40A ZNF326 RTN4 PAK4 SRP72 MAP4K1 VPS4B LARP1 RAB1B RPL24 LAMA3 PLPBP NASP CALD1 HNRNPK PAPSS1 TFRC KTN1 MAGT1 LYPLA2 COX7A2 RAD50 COPG2 ACTL6A SSB H2AC21 FCHSD1 PHB2 LMO7 TANK ARHGDIA ARFGAP2 CRYZ UBE2I PRPF31 TRIM28 PYGB ZC3H15 MYO18A GADD45GIP1 AHSA1 UTP18 GSTO1 MMP9 RAB27A HNRNPAB DNAJB1 AP1B1 SRSF3 TPM3 NAPRT CLIC4 COPS4 TIAL1 VCAM1 CDC42 RTF1 PITRM1 NAMPT ANXA3 HSPH1 SYNCRIP ADRM1 CCT6B MRPL12 PMPCB VAV1 ELMO1 ADNP IER5 ECHDC1 STK4 TRAPPC1 RPL28 MAT2B GTPBP4 FKBP1A ETHE1 HP LDHB LMNA GIMAP1 DYNC1H1 LMNB1 SND1 PDCD5 GNAS CD4 PRDX2 HSPA4 KIFC1 NUP54 FAM3D GAPDH RPA1 TUBB4B TRADD CAPZA2 RBM17 DDX39B RBM8A MTHFD1L RPL23 GSTP1 PRPF8 LARP7 ACAT2 C1orf116 H1-1 FKBP2 CRNN IMPDH2 DDI2 RBM12 TARDBP HADH ATP6V1A ACAP1 ZNF638 RACK1 ATG3 MYO1F PSMD9 AKR7A2 CAPNS1 ICAM1 IRF3 ANKRD13A PCBD1 PGRMC2 CDC73 CDC42EP4 APOA4 CSK SUPT5H RPS11 RFTN1 PPID ALAD TGM1 AP1G1 EIF4A1 PFKL RSRC2 PHGDH MRPL41 EPPK1 CAPG LRRC15 SAMD1 VCL LUC7L NAGK LSS ARFIP1 STRAP MCM3 MAN2B1 CNOT2 IGSF8 PLCG1 PEBP1 PSMB2 PI4KA PMVK CCT7 EMILIN1 PARP1 ANXA9 PRKAR2A TBC1D15 ERO1A TUBA4B SERPINA3 TMSB4X TXLNA LSM3 ME2 HSPB8 EIF5 SRPRA DPP3 FMR1 CST3 ABR ELMO2 PLBD1 UBA1 IRF8 SERPINB2 SPTBN2 AK2 TMX1 YWHAQ EIF4A3 ERP44 CRKL CPPED1 TST PPM1F RFC3 MACF1 DDX5 PTPRCAP TOMM20 TTR SPTBN1 FXR1 BUB3 LAMA5 GOLGA3 GIMAP5 KPNA2 EFTUD2 SRSF6 PPP1R18 HSD17B8 STOML2 PCNP CERS2 HADHA SEC16A RCC2 ARHGAP45 C9 GSN RABEP2 CCDC33 CD72 RAB11FIP1 ZFR CRIP1 SERPINB5 RBM3 NOB1 FKBP4 COL1A2 ECH1 AZGP1 GDI2 YBX1 MVD H1-10 UBTF SH3BP1 MTHFD1 HMGB2 TRAPPC8 OTUB1 SSH3 NUP88 SPN WARS1 SH3GLB2 MOB3A UBE2R2 SEPTIN9 TMED10 VASN CASP1 CLASP2 P4HB PAK2 FLOT2 MRTO4 CCT3 TTLL12 ATP6V1G1 VWA5A OLA1 HLA-DRA PSMA1 FASN PLP2 PPP1R21 LSM6 PSMB8 ANP32B RPL27A PGAM5 HNRNPUL1 ALDH3A2 LEMD2 DUT BOLA2B EEF1E1 MCM6 UBE2M EEA1 RDH14 GET3 EHD1 STAB1 EML5 GALM SMARCC1 LASP1 ACO1 PHB1 RNASEH2C CBX3 RALY LTA4H EML6 GOLGA4 TBC1D10C FKBP3 NARS1 SMC1A CHMP2A RAVER1 CANX SH3BGRL3 RBBP4 MAB21L4 S100A7 CMAS WASF2 GSTK1 PSME2 SSBP1 IL1RN PCYOX1 DBNL MFGE8 AP2A1 CBR1 IMPA1 KLF13 BASP1 PES1 CSNK1A1 SH3GL1 GOT1 ITGB2 SNRPD1 LRPPRC CNOT12 CORO1B STRN DCD ATP6V1E1 AMPD2 CYFIP2 KCTD12 COPB2 TKT ACTR2 PLD3 ARPC5 FLII PSPC1 SART3 SLC25A24 DIAPH1 CHERP AASDHPPT CLU EPS8L2 PTPN1 NUP98 ACAD9 MAOA GAK PCK2 PICALM DHX8 KHDRBS1 FAM120A TBC1D4 GRAP2 TRA2A DDAH2 CRNKL1 CTPS1 POLR2E APEX1 ITGAX PHF6 PDLIM3 AP1M2 AFG3L2 RPL34 MTHFD2 RPL19 NOP56 MAPK3 SACM1L RPL14 APCS EIF2A ACTN4 UBA7 NCK2 DNAJC7 HOOK3 H1-4 CHD4 DNAJC21 TUBB6 GUSB HYOU1 PIP GCDH SNRNP70 DTYMK NPM1 RPS14 NUP133 USP5 WDR37 MRPL43 FLOT1 ARHGEF1 RBM5 HLA-DQB1 STAU1 UBE2D3 ARHGEF6 UBE2S NUP155 TMX3 SPG21 NBEAL2 ITGB6 H1-3 HSPB1 FMO3 RPS3A DDX1 EPS15 APOD STK10 CALML5 SUGT1 TPR NUDT21 RNF213 NPM3 HDGFL2 NDRG1 MACROH2A2 ALDH3A1 ATP5F1A BAIAP2 SEC31A RAB5B CORO7 HVCN1 DUOX1 SLC25A3 SUGP2 KYAT3 ICAM3 DNAJA2 COX6C PIN4 PSMB5 RPL21 CLNS1A KATNAL2 SAFB WDR1 EEF1G DEK LSG1 ELANE TF S100A2 SARNP STX11 RPA2 EIF2S2 PRRC2C FUBP3 MAP2K2 ERP29 CSRP1 HDGF RPS7 HNRNPD MAL2 STXBP2 PALLD RAB2A MYL9 PLCD1 RRS1 RPSA COL6A1 HEATR1 SUPT16H RPS20 S100A6 YLPM1 AGPS GATAD2B PSMD5 PABPC4 PLG DEF6 TUFM ENO2 NADK2 ACO2 PAICS FGB NMT1 TRAF3IP3 SEC11C MTDH OPTN CDH1 PRDX4 FH ADH7 FBN1 TPD52L2 HBA2 CALML3 JUP AMBP PUF60 TOP2A CPNE1 LSM12 ISLR NUP210 USP39 ANXA11 SNRPE RAB25 DDT ALDH18A1 SLC25A5 POLR2A FCHO1 GBP2 HP1BP3 SBDS A1BG RRP12 PDCD10 DSTN PPL PKN1 PTK2B NCLN ACADSB SMARCA4 HNRNPA3 ARPC3 PCBP1 DSG3 ALDH5A1 GARS1 ALB UBA3 DCTN1 RAB7A PMM2 GRB2 DHX15 RPL3 EIF5B SERPINC1 PRAF2 CR1 CPSF1 PNN CNDP2 TMED9 ETFB TXNDC5 MAP4 SRP14 RAB33B PLEC VPS39 DHX30 FKBP11 SDHB EHD2 GRIPAP1 SCEL HSPA2 TSN PPP1R12A PML QARS1 FIP1L1 HSPA8 CDC5L TJP1 CSE1L CSTB KHSRP CDK5RAP3 ESYT1 EIF5A PABPN1 ARGLU1 WDR77 BIN2 CNPY2 RO60 STT3A SRSF10 CDKN2AIP CAPN2 PSMA6 STAT1 TGFBI MEF2D MRPL19 SNX27 PARK7 VARS1 PDHB NUP93 USP11 USP47 MYH14 REPS1 POLR1C EMD COG5 TSG101 EIF2B3 IMPDH1 ARHGAP30 AKR1A1 IL36G NECTIN2 CFL1 COX5B GMPS OPA1 RBM6 S100A11 SLIRP SH3KBP1 RPS9 RPS19 SNTB2 PPP1CB RPN2 PSMD3 NFS1 LGALS7B RASAL3 PKP1 RPL35 SATB1 PITHD1 NAA15 SPINT1 SMARCE1 CARM1 RPL10 ILF3 MYLK LRRC47 GGCT TP53BP1 SUCLG2 ARG1 RPS28 OGA NCBP1 ZPR1 NAT10 PPA2 DYNC1LI2 ABLIM1 UBXN1 RANBP1 ATP5F1C PDIA4 PSMC5 BLVRB SERPINH1 UBQLN1 ATP6V1H IFI16 QTRT1 GGT5 TRIP12 MZB1 RHOG QKI TXN UCHL3 STT3B ATP5IF1 EXOC3L4 PSMA4 VAT1 RAB14 DBI GNA11 RAB4B RELA NLRX1 RPL17 RNH1 TMEM33 EEF1D PPIB CCS LAMB3 THUMPD1 ATP6V1B2 PLGRKT PGRMC1 ZNRD2 PSMA2 RPS13 RBM14 OGDH ABT1 RAB5C EIF3J SNRPD3 F11R UBA2 RPL31 SMNDC1 RPS23 PSIP1 ALDH2 SF3A2 CST6 EIF4G3 LRCH1 POLD1 XRN2 COPG1 MAPK1 CRABP2 EEF2 ARID1A TXNL1 EXOSC7 DNPEP TRAP1 NUP153 ARMC1 NECTIN1 IRAG2 ARPC4 FDPS SSR1 CACYBP FIS1 RPL23A LUC7L3 VPS29 MTREX MCAM PAXX NCF4 CLINT1 YWHAH GLOD4 CD3E GSPT1 NID2 PLXNB2 IDH1 PPAT OGT SF3B1 HGS S100A8 IPO9 TNC FBL PPP4C NFASC RARS1 ABCF1 HMOX2 GNAI2 PPP2R2A SRRT GMIP ACLY ANKRD35 MRPL15
